Paper: PMC9616467
Source: Rummagene, which extracts columns of genes from supplementary tables. Genes are given as human symbols even where the study used another organism, and not in the table's order.

Column: Table2.docx-0-Gene_Name
Caption: Click here for additional data file
Genes (65): IGF1R, JAK2, TGFBR1, CAV1, DKK2, ECHS1, ACVR1B, CD9, CAV2, HADH, FASN, MUSTN1, MAP3K7, CAV3, HSPD1, HSBP1, MYF6, HSPA5, JAK1, PRKAA1, ACVR2B, GPM6A, RPS6KA1, MYOG, CREM, CNOT9, GPI, JAKMIP3, MYBPC2, MYBPC1, ACOX2, TNNT3, HSPA1A, ACSL1, FGFR1, TNNT1, HSPA8, TNNI1, MAPK8IP3, TOLLIP, FOXO3, ACVR2A, AGTRAP, MAP2K6, FGF2, IGFBP1, MTOR, DNMT3A, SREBF1, PLN, ACACB, MSTN, PLIN1, LMOD3, AGTR1, MAP3K4, FSTL1, FOLH1, CKM, SLC2A3, FST, PRKAA2, GPM6B, MAPKAPK3, JAKMIP2

Column: fgene-13-990849.nxml--Gene_Name
Caption: all the potential reference genes according to their stability values for accurate gene expression (**Table 2**)  Ranking of the candidate reference genes according to their stability value per indicated software7EB & 18TM of CB & PD4 combined analysisM18S rRNAALBB2MGβActinDNAJC24EEF1A1GAPDHGUSBHMBSHSP10HSP70L-LDBCMRPS27MRPS30PGK2PPP2CBRPL13RPL14RPL19RPL23RPL5SDHATBPTFRC
Genes (20): PGK2, RPL14, EEF1A1, ALB, RPL19, HMBS, RPL5, HSPA1A, TFRC, GAPDH, RPL23, PPP2CB, SDHA, MRPS30, HSPE1, DNAJC24, TBP, RPL13, GUSB, MRPS27

Column: DataSheet2.xlsx-7th_up_pathways-Unnamed_4
Caption: Click here for additional data file
Genes (551): UROD, CD82, UQCRC2, NARS2, FGF14, EIF4E, LSM3, LAMP1, PRPS2, TPH2, ACP1, INPP5A, BDH1, ATP6V1E1, CASP3, SOCS1, NPL, EDNRA, DPYS, LSM5, UGT1A1, GSTZ1, MAPK11, RAB3B, RRM2, CTH, PSMA4, CCND2, COQ3, ATP5PB, CRHR2, PPA1, TYMS, NANS, SDHB, DCPS, MAP2K4, AP2A2, UQCRC1, CDS2, TRIM37, MAD2L2, ENO1, TLR5, TP53I3, YWHAZ, GUCY1B1, PRPF6, NAMPT, HAO1, NRAS, UROS, NDUFA9, SMS, ADA2, CDK6, ACSS1, ATP12A, BRD2, GPD1, B4GALT4, NDUFA10, CARS1, SNRPD1, GSN, HPRT1, AP4S1, BBOX1, ATP6V1H, ALDH3A2, IL20RA, AMACR, PARVA, HSD11B1, DLD, HHIP, PGD, MDH1, PSMA5, SNRPB2, CALD1, RAB11B, HGD, DSE, DIS3, VPS36, AP1S3, MAD2L1, NDUFS1, LRP2, TBP, C1GALT1, CLDN5, PSMD1, MAN2B2, MDH2, GATM, HIBADH, F2RL2, GMPR, PLG, BCKDHB, UMPS, UNG, HPD, ALDH2, PLA2G12B, PRKCD, LTA4H, SRP54, CASP7, GART, BET1L, TAT, ATP1B3, SETDB2, PSMB7, GK, PPP2R5C, B3GALNT1, LDHB, EXTL2, CFLAR, NDUFAB1, CLN5, SGMS1, ATP5MC1, VIPR2, PPAT, ACO1, NARS1, DUSP3, CYP51A1, YWHAB, HSP90B1, ABCG2, STX7, PSEN1, FBP1, ASAH1, STX19, TPM1, MYL12A, F2, PRIM2, PDGFD, SPDYA, TDO2, LDHA, COXFA4, VEGFD, CLDN1, GTF2B, VDAC3, PPP2R5A, HIF1A, PSMA1, VPS45, HSPA9, DERA, COX6C, FABP5, DTYMK, ATP6V1B2, PPM1A, SNAP29, SLC25A4, CTSZ, TNFRSF11B, CDH1, PSMB3, MCM6, ADORA2A, POLR2H, ACSM3, AGPAT5, GNS, HAGH, UBE2I, UPP1, ADRA1B, RIPK1, ST6GAL1, DTX3L, CXCL12, ATP6V1G1, COX7A2L, TKT, CLTA, HAAO, INPP5E, MTHFS, MGST1, POLR2K, HIBCH, CTNNA3, ARPC2, HSD17B2, DUT, STT3B, ASAH2, APOA1, SNRPB, CKB, SH3GLB1, ADA, PLN, NDUFA5, IDH1, CAV2, PAFAH1B1, CYCS, IL7R, ENPEP, MYH15, AKT1, ZMAT2, TSPO, C1GALT1C1, GSTO1, PSME3, SRP9, ATP2A2, EXT1, GJA1, CYP39A1, PSMA2, IPMK, IARS1, GALNS, CD44, FZD3, ATG5, PRPF19, MAGOH, COQ5, DCN, AMD1, AGK, TAF9, XRCC2, MYLK, WASF3, GTF2F2, RFC4, PSMA6, AGTR2, GDF5, CSF1R, SPRED2, CTNNBL1, FABP1, CDS1, ITGB6, ATG7, ALG5, PSMA3, HSPD1, NPY2R, DHFR, GSTT1, IGSF5, CRK, ALDH4A1, MNAT1, LAPTM4A, POLE2, RDH10, CCNG1, PSAT1, RELN, RPN2, ALG6, HMGCS1, SIKE1, NPC1, ATP1B1, VAMP2, ERCC8, POLR1C, HEXA, JAG1, ABCB10, SPP1, PPA2, CLDN10, FOS, TALDO1, CDC20, RARS1, PPP1CB, MAP2K5, PLK1, RBMX, WEE1, GRPR, HMOX1, FABP3, AKR1A1, JAM2, ACAA2, UQCRB, PIGM, UBE2L3, PPP2CA, PSMB2, GNAL, PSAP, FADS1, HNMT, B3GNT5, HLCS, CPT2, CCNB2, PSMC3, AP3S1, PAICS, BMP6, DDO, MANBA, MLH1, ALDH7A1, VDAC2, PDHA1, PLRG1, UPB1, THBS4, RFC2, SNRPD3, PSMB1, RPS21, SHMT1, SDC4, CD99, PARVB, AP3M2, AK5, PSMD6, ATP6V0A1, CAV1, PSEN2, VAV3, SIAH1, FAH, MTAP, RPL5, COQ7, MYD88, DLAT, PRKAG2, GPI, SHISA5, HMMR, VDAC1, SCARB2, ADK, GSTK1, NUDT2, CSNK1A1, CTSV, AGPAT2, CHMP5, ASS1, ELOC, VCAM1, SGO1, VAMP4, GPAM, HSPA8, MSMO1, PTTG1, PRPS1, GTF2H3, HS3ST1, BPNT1, WARS1, OXSM, UBE2Z, ATP6AP1, AMDHD1, GOT1, NCBP2, EREG, RAB4A, VTI1B, NDUFV3, KCNMB1, DDC, TPI1, PSMC1, VTA1, MCEE, B3GAT2, GALNT3, HSD3B7, CRLS1, ACMSD, GNAS, GBE1, ENO2, SLC25A6, SNRPA1, SDC2, GHR, EDNRB, TOLLIP, RPN1, GALNT18, PDSS1, ALG8, NDUFS3, CLTC, NSDHL, TUSC3, LRP5, COQ6, TGFBR1, MSH6, CREB3L2, PDE6D, RPA3, CAV3, UBE2G1, B4GALT6, COL1A2, DARS1, GCH1, MPG, ACAT1, PAH, TNFSF10, ACSL5, SDHA, ACSS3, MAT1A, SCD5, FAS, MYL2, PRKAA1, SNF8, GDA, HDAC1, PI4KA, ABAT, STMN1, CACYBP, SUCLG1, COL3A1, CDC42, PGK1, GNPDA1, YARS2, JAK1, FUCA1, FABP2, AVPR2, GALNT11, POMT1, ATP5F1A, DHX15, PTGFR, IQGAP1, LY96, KCNMB2, LIPT1, RHOQ, EXOSC3, HMBS, PRKAB2, RAMP3, VTN, PLPP1, PIP5K1B, EIF4E2, PCNA, HPGDS, ALDH1A1, ENOPH1, AURKA, SDHD, AGXT2, IMPA1, FBXW11, ARPC1A, DAD1, RHOA, INPP5B, CXCL14, MGLL, ARPC4, OTC, ALDOB, ACOX2, RAB11A, ABCC2, BLVRA, DUSP1, GTF2E2, RAP1B, ACADSB, PARP1, AGTR1, PRKAR1A, HSP90AA1, BIRC2, PANK3, CSGALNACT2, HACD1, GYS2, ITPK1, SLC25A5, ALG1, PPP3R1, MRE11, SKIC8, TXNRD3, OAT, SPTLC1, TXNDC12, CXCR4, P4HA2, GABRA1, HADHB, SV2C, UBE2D1, EIF4EBP1, LGMN, IL15, EZR, VEGFC, PDHB, UGDH, ELOVL5, SMPD3, RPL3, DBT, GTSE1, GPD1L, ATP1A1, SNRPC, UCK1, TARS1, ATP6V1A, GTF2A2, SKP1, GUSB, TXNRD2, NCKAP1, BPGM, RDH12, NDUFB8

Column: DataSheet2.xlsx-7th_down_pathways-Unnamed_4
Caption: Click here for additional data file
Genes (537): NPFFR1, PDE8A, MYH9, GTF2H5, SOX17, HLCS, STAM2, GGA3, DDX6, COL5A1, DNMT1, ARPC2, GADD45A, HSPG2, ST8SIA1, MT-ND4, FDFT1, DIS3, ABCC3, SMCHD1, ACACA, POLR1A, RPL37, GRIA3, TAP2, ABI2, AK5, NODAL, ARFGAP1, TNFRSF13B, ST6GAL1, MT-ND3, TIAM1, HMGCS2, NLGN1, MITF, PRICKLE2, MT-ND1, ACVR1B, EGFR, CHPF, CHSY1, ABCB6, RPS15A, FZD6, GALNT13, CLTCL1, AFDN, NCK2, ITGA11, SOCS2, TCF7, VEGFA, MTMR7, PRKN, PLA2G7, MT-ND5, SMPD3, PPM1D, LIAS, PAK2, NF1, SSX2IP, CACNA2D1, AMPD3, SOS2, MTR, COL3A1, GNRHR, RAB11FIP4, MAP2K5, CBS, KITLG, SORBS1, IL18, XYLT2, CAMK2D, TENT4A, NHEJ1, CAMKK2, POLA1, VPS45, TP53, ABCG1, PSMD7, STAMBP, PIK3R5, SF3B4, CREB1, PNPLA4, GABRA4, PPP1R3B, THRB, FGF8, CKMT1A, SPIRE2, ENTPD5, PIK3C2A, ASH1L, TGFA, VCAN, CSK, GRIA1, FOXG1, OCRL, PTPN11, MAP3K13, SLC11A2, CLDN22, TRIP12, MYLK2, PLCD1, PRKCA, LAMA3, SMC1B, CREB3L3, COMT, ATP6V1A, DDB1, TOP3B, RBPJL, POMC, MDM4, RPL4, ITPR1, SH3KBP1, PIGG, PRL, MGLL, NRG1, MAP3K3, NR3C1, MR1, MT-ATP6, CTNND1, TNC, MAP2K2, NFAT5, BTC, YES1, FGFR2, CP, SPRED2, PRPF8, UROC1, AVPR1A, CALCRL, LSS, PTPN1, CXCL12, GFPT1, FZD3, CLTC, MMP2, MAN1B1, PTPRC, MAPKAPK3, RPS15, PRKAG3, DGKB, ACHE, PTCH1, SSTR4, GIT1, COL11A1, FGFR1, FLOT2, SETD2, ADCY5, PDE9A, FZR1, FGF3, MC1R, VCL, P2RX5, EEA1, PSMB7, EHMT1, LRP5, FARS2, CACNA1E, NDUFV2, TRPV1, CDC5L, MAML1, PTGER2, BTRC, TRAF2, DAAM2, GNAL, PIK3R1, RPL7A, GK, XDH, COL4A1, GLB1, ERBB3, LAMP3, NLRP3, SP1, P2RX4, MAPKAPK2, CIRSR, SMUG1, ZCCHC7, PTPN5, STAT1, CALD1, NRXN3, RB1, LCT, MAP2K3, NOS2, BMPR1A, ROCK2, HMGB1, CHRD, ALG14, RAD21, CYP27A1, RAB11FIP2, WASF3, SFRP5, ABCD3, FGFR3, WIPF1, SRC, CDC7, NFATC3, OPRD1, LIG3, MID1, FZD10, POLR3B, ST3GAL2, NME1, CKB, STING1, NDUFB2, CYP17A1, EXOC4, RAB22A, TBPL2, UGT2A3, UST, CCNB3, OCLN, IFIH1, CETN2, IL11RA, PIK3CA, GRK2, ALYREF, GALK1, ITGB5, ABAT, CHRM2, ITPKA, DLAT, DIAPH1, ATP2B1, INPP4B, PRLR, DSE, SHH, FZD1, NFKB2, EDA2R, MT-CO1, GSK3B, PTPRF, DDB2, COL5A2, E2F3, GOSR1, RPL21, ST6GALNAC6, MINPP1, PARD3, TIAM2, CDA, H6PD, AXIN1, PDE6G, CACNB4, CTBP1, JAG2, FN1, ABCA3, TOLLIP, NFASC, CACNA1B, ARHGEF12, SETDB1, ABL1, IL6ST, THBS1, CLDN5, PARS2, ATP1B4, PLCB1, SSTR2, TXNRD2, NCOR2, GRK6, GLUL, PLA2G4E, GRK3, SEMA3C, CAMK2A, WWP2, RBL1, ACE2, PPP1R12A, SYNJ1, GALNT16, COL2A1, LEF1, RETSAT, PDE7B, SOCS4, BMPR2, NGFR, PPP3CB, NEO1, ITGA6, AP1G1, DDX3X, PLPP3, TAP1, UBE3A, VPS36, RPL13, MAML3, EPRS1, SLC8A1, CHUK, APC2, ARHGEF6, RAPGEF2, TRPC1, TNFRSF21, HTR1B, XPC, DVL1, PLA2G6, POU1F1, ST8SIA5, TAF1, NOTCH1, MVB12A, CHST3, HERC1, COL1A2, RAPGEF1, RPS6KA6, CPT1A, ENGASE, LAMC3, NOTCH2, RPS6KA1, DNMT3A, LAMA1, MT-CO2, INS, WASF1, PAFAH1B1, PLCB4, CAB39L, NUMB, GRIK1, COL4A2, NT5C1A, WBP11, ELOVL2, EXT2, RPL39, ZFYVE9, GABRG3, PAK5, MAPT, JAK2, ATP6V1C2, PRPF38B, ATP1A2, ACSS3, DGKH, PRKAG1, BIRC6, TCERG1, PPP2R5E, MT-CO3, GRIA2, ID3, ITGA4, CTSK, MT-ND4L, GIT2, PSMB2, PIP4K2B, PAK1, NCAM1, TBL1X, THOC2, ANKK1, ST6GALNAC2, FGF12, CACNA1D, TGFBR2, PRICKLE1, AGRN, RFC1, CELSR3, CADM1, WNT8A, MKNK1, MT-ND6, SF3B1, PTK2, NANP, CDH4, CTNNA2, CLDN11, PLIN1, DDX46, VAMP1, CKM, TAOK1, B3GAT1, UBE3B, RAD50, BRD4, RPSA, ALDH5A1, MAP3K5, ANPEP, HCLS1, HERC2, ITCH, CUL3, SF3A2, COMP, GRIN1, DKK2, INPP4A, ATM, SMAD3, AXIN2, FGF18, VIPR1, SEMA3A, RPL6, PALS1, IGFBP3, POLR3G, NAMPT, BMP7, STK11, GPD2, NRXN1, AGRP, MAP3K4, CREBBP, SOCS5, CYP21A2, TCF7L2, BRAF, CASK, PSD, TAF12, CDO1, CUL5, ATP5PF, PI4KA, LAMB2, COX8A, YARS1, DRD1, RPL23, MAGI2, SNAP23, EPB41L2, INPP5E, SMNDC1, NSD1, P4HA1, ADRA2A, CARD9, COX4I1, MAP3K20, RPS24, WNT11, MAPK8IP3, ULK2, CD44, MT-ATP8, GRIK4, CERK, B3GALT6, CD276, TACR2, RPL35, SMO, RHOBTB2, LFNG, TSHB, AMY1A, ABCC10, PAPSS1, PAPSS2, RDX, MT-ND2, SH3PXD2B, PDE3A, HS3ST3A1, RXRG, ALPL, PHOSPHO2, ERBB4, RPS28, MT-CYB, GAL3ST1, ITPR2, ARHGAP5, WASF2, RBM25, PIP5K1A, ABCC1, TJP1, EPS15, AGL, RPL31, TJAP1, NRCAM, ATP2A1, OGT, GLDC

Column: DataSheet2.xlsx-18_up_pathways-Unnamed_4
Caption: Click here for additional data file
Genes (132): FBP1, GPD1, RAD52, NMNAT3, CD164, BHMT, C3AR1, PGS1, DHRS3, LMO7, PLPP3, IRAK4, SDC4, FANCL, BMPR1A, RAB31, THBS2, CXCL12, VIPR1, TNFSF10, PIP5K1B, XYLB, HTR2C, HERC4, CLDN1, JAG1, E2F5, HTR4, FGFR3, CFLAR, CHMP2B, FAH, PDE1A, HSP90B1, PCK1, GDF5, UGT1A1, NANP, IGF1, CYP17A1, IL13RA2, ALDOB, LAMB4, ITGB2, LEPR, GALNT17, VTN, SSX2IP, SRC, ALG6, CFTR, ADCY8, IL18, TNFRSF6B, SHC2, PIK3R1, PLG, SLU7, CLDN3, ROCK1, AP2A2, FUCA2, PAH, IL11RA, AREG, GLUL, KYNU, COL14A1, CP, HLCS, CDH1, PLCB4, CAMKK2, TSHR, GALNT16, HPGDS, ACSL5, APAF1, TECR, COL3A1, FGF8, TNFRSF1B, HMGCS2, TAT, PRPS2, DPYS, BCAT1, HSD3B1, GTF2F2, COP1, ACSS1, NEGR1, ITGA9, PIK3CD, SESN3, CES1, FGF18, RDH10, IFNAR1, HS6ST2, F2, GPT2, POT1, TLR7, ATP2B2, SHC4, GNE, LIPC, HMMR, ALDH1A3, RAB11FIP3, SGPP1, RAB11FIP4, LY96, IL20RA, GALNT2, STX19, MAPDA, NPC1, SFRP2, CTSH, PDGFRA, EGFR, PSME3, PLCB2, GNPTAB, FSHR, GNA12, TLR4, ACAT2, NCAM1, FLT1

Column: DataSheet2.xlsx-18_down_pathways-Unnamed_4
Caption: Click here for additional data file
Genes (207): GSN, PRKN, EFTUD2, ATP5MF, AMY1A, PPARA, MPI, AP4B1, DDO, PAFAH1B2, PGM1, OXCT1, MYL10, RAPGEF1, IDH3A, ATP2A2, ATP5F1A, GPAT4, MAP3K5, MT-ND3, LEPR, PGP, PFKFB4, ENDOG, RPS14, RPA3, MT-ND5, RRM2B, NDUFA11, ATP5F1B, ATP1A2, AGPAT2, TNFSF13B, ATP6AP1, ACAT1, MT-ND4L, HADHB, NCBP2, P2RX3, ACADL, MYH7B, TUBA4A, ALDH2, IFNGR1, PGAM1, ALDH5A1, NSD3, APIP, NDUFB1, TXNRD3, MYH7, PNPLA4, EDC3, MAPKAPK3, SLC27A1, HS3ST2, ANAPC1, PLCB1, TAF12, PLA2G6, NDUFV1, AMY2A, GSTT1, P2RX4, FDFT1, NDUFB8, TNFRSF19, COL4A4, CRHR1, IDH3B, PLA2G7, UQCRC2, MDH2, PFKM, TOLLIP, DUSP1, CKMT2, YWHAG, ATP5MC1, GNA13, GPI, LSM5, DDC, MTNR1B, SLC11A2, TUBA8, CKMT1A, SLC25A4, COXFA4, BMP4, RFC1, MGLL, JAK2, MAP3K4, SNAP29, ENTPD2, DLST, PGK1, DLD, NDST1, AGK, IL15, HSPD1, NT5C1A, NDUFV2, BBOX1, OXSM, GANC, TBL1X, RPS6KA1, CYCS, ATP6V1A, PDE3A, ADIPOQ, ACAD8, CAPN1, PHKA2, YARS2, THRA, ACSL1, QRICH1, OGDH, UPRT, HK1, CLTCL1, NDUFB6, CPT2, PTGES2, AK1, ATP6V0D1, COX7A2, LARS2, ITGB5, COQ6, HSPG2, DLAT, SDHA, PDE11A, MDH1, CA4, PIP4K2B, AIFM1, NDUFS3, SDHD, PRSS3, EHHADH, ACAA1, PLN, GNPAT, RIPK2, COQ5, HARS2, NDUFA9, ENO3, TLN1, IVD, PCCB, PTCH1, CDH4, PDSS1, PHOSPHO2, UQCRC1, AK2, PKM, NTHL1, COX4I1, HIBCH, HIBADH, MT-CYB, MKNK1, GLUD1, NDUFA10, IL22RA1, TFRC, HADHA, RPL3L, TNFRSF13B, ATP1A3, ALDH6A1, SUCLG1, ALDH4A1, LDHB, SRPRA, SMAP2, NT5E, CRHR2, MMUT, FABP3, ATP2A1, ABCB6, UQCRQ, GOT1, IMPDH2, ST3GAL3, PHKG1, LARS1, NDUFV3, HMGCL, ADI1, ACO2, WNT8A, GOT2, FARSB, NDUFS1, EPHX2, SDHB, DTX4
